Paper: PMC3605377
Source: Rummagene, which extracts columns of genes from supplementary tables. Genes are given as human symbols even where the study used another organism, and not in the table's order.

Column: 1471-2180-13-54.pdf-5-Primer; 1471-2180-13-54.nxml--Primer
Caption: (ROX) (Invitrogen). The primers for TLRs used in this study are described in Table **1**  Primer sequences used in this studyβ-actinTLR1TLR2TLR3TLR4TLR5TLR6TLR7TLR8TLR9TLR10MCP-1TNF-αTGF-βIFN-αIFN-βIFN-γLIFIL-1αIL-1βIL-4IL-6IL-7IL-8IL-10IL-12MKP-1IRAK-MSIGIRRBCL3TollipABIN-3
Genes (20): BCL3, CCL2, DUSP1, IL10, IL4, IL6, IL7, LIF, SIGIRR, TLR1, TLR10, TLR2, TLR3, TLR4, TLR5, TLR6, TLR7, TLR8, TLR9, TNIP3
